Paper: PMC6586519
Gene lists read by software from the paper's tables and supplementary files (Rummagene). Names were converted to human gene symbols, whatever the organism studied; row order is not kept.

Column: NIHMS1522208-supplement-2.xlsx-Supplemental_Table_1-Unnamed_4; NIHMS1522208-supplement-2.xlsx-Supplemental_Table_1-Unnamed_6; NIHMS1522208-supplement-2.xlsx-Supplemental_Table_1-Unnamed_7
Caption: be the top four ranked genes most likely to be a true RB-only gene (**Supplemental Table 1**)
Genes (85): MBOAT1, DONSON, BEND3, GPRC5B, INSR, RBBP7, PPRC1, PHF13, DDX55, TREX1, UBTF, PDS5A, ROCK2, SSH2, LSM6, DIAPH1, PAQR4, SPRED1, LRIG3, SLC20A1, SF1, QSER1, LOXL3, CAPRIN1, CNTLN, RIBC2, NSD3, CBX1, SPATA33, KLF11, S100PBP, ERLIN1, TCAF1, GMPS, JADE2, KLF5, NFIC, PHLPP1, INO80, CNP, EMP2, POT1, GK, TTLL7, IGF2BP1, CLUH, TMEM243, PPP1CB, MYB, KMT2A, NUDT21, SMAD2, POGLUT3, NAV2, MCMBP, IQCC, PRELID3A, TYRO3, SMAD1, ANO6, FOSL2, UCK2, IPO9, TPR, OSBPL10, KCMF1, LRRC8C, CHAF1B, TSR1, COLGALT1, IVNS1ABP, QTMAN, RNF4, TLE1, NEDD4, MAP3K5, KANK2, GLI3, CCNE2, YARS1, IGF1R, GNB4, PARP1, SAP130, NUP188

Column: NIHMS1522208-supplement-3.xlsx-Supplemental_Table_2-Schade_et_al_Supplemental_Table_2
Caption: to facilitate ligation into vector. The sgRNA oligos (including BsmBI sites) are reported in **Supplemental Table 2**
Genes (24): BUB1, PLK4, GAPDHS, CHAF1B, CCNE2, JAG1, RAD54L, DONSON, E2F1, RBL2, CCND1, CCNB2, MCMBP, ACTB, CDC6, RBL1, RB1, MYBL2, ORC1, KIF23, B2M, CCNB1, MDM4, MCM5
